Gene lists read by software from the paper's tables and supplementary files (Rummagene). Names were converted to human gene symbols, whatever the organism studied; row order is not kept.

Genes (1321): SRRM5, B4GALT3, AMOTL2, NSUN6, PPP1R13B, CENPQ, SRA1, MRM1, STARD13, ZNF525, STAR, LDLRAD3, MAPKBP1, EMP2, BEX2, KIF11, AMPD3, GPRIN1, NFIB, LRRIQ1, ZNF514, CHAMP1, MRGPRX3, ZNF606, AZIN1, CXCL10, MICAL3, OTUB2, SLC30A7, CCDC66, KMT5C, PDCD1LG2, TMEM187, MTERF3, SACK1A, ZBTB7B, MTFMT, GBP2, MOGS, RHOH, NSD1, ICAM1, PHLDB3, HSD17B2, SAMD9, TTC22, RNF145, IQANK1, POMK, ACKR3, NOLC1, SERPINB5, C18orf54, ITGAM, ZNF487, ST14, SYT12, ZNF546, ELFN2, COL7A1, RBMS1, OR2A7, UNKL, CDCA3, NECTIN3, APPL1, GCKR, SOCS6, AFAP1L2, CABYR, MFHAS1, CBLC, FIBIN, DMKN, DLL1, CC2D1A, EHF, CEP57, NUBPL, ZFP36L1, RAVER1, PITPNC1, DEPDC1, SOCS2, LPAR2, IL4R, PCED1B, LRIG1, PLA2G4A, ZNF354C, BTG2, CFAP210, HECW2, DCK, ZNF524, CARD11, ENOX2, TNFSF14, OIP5, ERMAP, MMRN2, POMGNT2, KCMF1, GBGT1, DAGLA, TK2, GPATCH3, PCGF6, SIRAL2, NECAB3, TRMT10A, ZNF517, SIRT3, RIPK3, CABLES1, EOGT, S100A8, TRIM72, DDIT4, AURKA, A2ML1, BDKRB1, N4BP3, RALGDS, PTPDC1, LYPD3, TTC39B, HAS2, HERC2, RANBP17, SERPINE2, RNASEK, HOOK1, IL6, BTAF1, PLEKHA7, TRAPPC2, SERPINA1, TRMT1L, GPATCH1, RFC4, BIRC2, CYGB, ELF4, NMB, CARD10, RELB, TNRC6A, SHOX2, PKDCC, TIGD3, RC3H1, MYBL1, TRIM35, SPRR2D, RNF135, PCMTD2, MRE11, PRUNE1, ZNRF3, RGMB, P4HA3, CD34, CEP135, GORAB, SFN, ARID1A, KRT16, COL4A5, BTG3, FNDC3A, ACOT11, ANO8, FGFR2, BLOC1S5, ICAM4, SLFN13, SAA1, ZNF620, POU3F1, LCN2, LY6K, PHETA2, KIZ, HOXB8, TCF21, KBTBD4, ABCG2, SASH1, GON7, GINS2, AGGF1, DRC11, PHF1, HIF1A, GCA, TBC1D13, MTERF2, TMOD2, XBP1, ZBED5, METTL13, ADARB1, BET1, WSB1, KSR1, CLTCL1, IL36G, H3-3B, UNC119B, TSHZ1, LYPD1, BMPR1A, RAB11FIP4, MAP3K1, TNFRSF10B, YES1, CCDC127, ZNF511, RUNX3, GABPB1, RRS1, UAP1L1, USP30, SULF2, SUOX, ADM5, IL18, NLRX1, ZNF346, BRIP1, ARHGAP6, PDE4B, HOXB2, SPRR1B, TNRC18, CACHD1, RALGAPA1, ETNK2, DNAL4, CABIN1, CD72, KIF13B, RUFY2, APC, WDR33, KIF14, ATP10A, S100P, HHEX, DISP1, POU2F2, FBXL18, TNFRSF18, SLC39A14, WNT1, EXOC2, CPM, DLX3, HEY2, TRABD2A, SLC68A1, LDAF1, CEBPA, C5orf34, NCOA7, LYN, DCAKD, EXD3, ZNF718, RNF214, ALAS1, CIRBP, LRRTM2, DHODH, CALHM2, DUS2, TJP2, DDX24, H2BC26, WDR62, ZBTB9, BDP1, ENTPD2, DHRS2, GPR3, ZSWIM9, AMIGO2, EYA2, CALB1, BCORL1, UBE2T, SGPP2, TNFAIP8, ZNF510, COG2, CKMT1A, RBKS, CRTC2, ADPRS, EGLN3, FBF1, LRP11, DHX32, TMEM79, SYAP1, NSUN4, PPARGC1A, BCL2A1, UCN2, ESM1, GAB1, CCDC120, OSBPL7, WDR70, SACM1L, MAPK15, MCAM, WNT10A, POLR1H, NTN1, IST1, RFC3, SRGN, FLRT2, NBEAL1, ZNF324, PAGR1, ZNF670, SYNPO2L, HSPE1, SLC6A11, COL22A1, ZCCHC12, SMC3, NALF2, AGFG2, PRICKLE1, EFL1, BICRAL, PHF10, TRMT5, DUSP1, PHLDA1, IPPK, PRRC1, CNKSR3, PHACTR2, KBTBD7, CCDC177, SLC25A37, PDCL, LY6G6C, SLC25A28, GARRE1, IL1A, RASSF10, PHF3, THAP3, TRIP10, JRKL, MSH2, BCKDHB, RABL2A, SDC4, CRYBA2, CDK19, ARHGEF16, FYN, CDKL5, B4GALT1, NDUFV3, ANK3, SLC31A2, CDH3, PCNX4, RANBP2, EGLN2, C1orf50, PARP10, SDR16C5, TDRD7, KCNS3, FAM110C, PAFAH2, F2RL2, CCDC107, SETD9, GPR137C, TMEM39A, EPG5, HDAC7, MYO7A, CSGALNACT1, ASB6, LZTS1, AGO2, ACY1, PMEPA1, TRMT13, ARIH1, SSTR2, FBXO41, CGAS, CDKN1B, DAPP1, SYNM, TRIM47, CTSS, RELL1, SUSD6, HOXA1, MFSD6, NSD2, TFB1M, DSP, STMN4, NR3C1, NPR1, DHX34, EIF2AK2, MARVELD3, RNF148, FAN1, OGFOD2, KRT34, CALM1, BMP4, GAS1, LSR, LARP4, RHOBTB2, IKZF2, EPS8L1, SLC35A5, GJB3, CREB3L4, ZBTB1, ACSF3, FGL2, ERCC4, RIGI, YME1L1, LRRC61, SULT2B1, CNBD2, ZMYM4, PLEKHM3, TBX1, AUTS2, ZC3H7A, MALL, TTC31, C11orf86, PLA2G4F, IL33R, CCL5, NT5C3A, BMI1, POR, TMC6, AKAP11, ZFAT, S1PR3, BIVM, CRB3, RSPH3, C3, IGSF3, GSTCD, CEP131, MEIS1, ZNF25, TFEB, HECW1, NUDCD1, ZNF668, C2CD4A, IL17RD, ARHGEF40, SPC24, BTN2A1, ZNF740, NRARP, CFLAR, FAXDC2, STAT5A, RHBDF1, SACK1H, MAGI3, IL32, RELCH, AJUBA, NINJ1, PDK1, ALKBH2, CREB3L2, DSG3, CLCN3, PSRC1, PIGL, NFE2L2, PAQR7, MLLT11, CREM, PSKH1, C18orf21, MCM2, OTUD4, VWDE, BBS10, RIOK1, GPR173, HACE1, SLC12A9, ZRANB2, NUDT6, EDN2, AMOT, SH2D5, SZT2, EFR3A, E2F5, KIF21B, IDE, NGF, IFNGR2, MSS51, IRAK3, CSRP2, PTPN23, ZNF121, IFNAR2, DIPK1A, MYH15, MID1IP1, SDCBP, GJB2, GBP3, CCL4, APBB3, SMIM13, ATP2B1, ZNF444, SPAG1, PGBD4, BORCS5, QRICH2, OTUD3, TNFRSF14, PBDC1, ZNF599, ADAMTS15, ITPRID2, GNG4, CWH43, SLC7A8, KLHL3, TRAPPC11, RB1CC1, ZFP82, TOB2, NYAP1, RECQL5, IGF2BP3, CROT, ATOH8, BIK, PRICKLE2, FUT2, ZNF433, STRA6, AHR, CEP95, BCDIN3D, SERPINB3, SMPD2, ZNF736, SLFN11, RNF26, DCAF7, TAP1, USP19, RIOX2, SMARCD1, ASH2L, EDNRA, ATP8B1, HSD11B1, POLR1F, FICD, GOLPH3L, RAB27A, FBXW10B, DUSP16, MRPS24, TADA1, PDE3A, GNA15, ZNF41, SARS2, CHM, ZNF155, PRKD1, RASGRP3, IL23A, MASTL, SLC17A7, ZSWIM1, SNRPA1, CEL, CHAF1B, ACTC1, KNSTRN, ESPL1, BRAF, HSPB3, ENC1, ZBTB47, CISD1, ELMO2, GCNT4, TSPAN1, TCHH, CDPF1, IRF7, ARMC7, SASS6, SOD2, SHISAL1, SNAP25, IFT54, NDP, MRNIP, ADNP, SAXO5, INPP5B, FAM50B, IL1B, HOXA5, RMND5A, KIAA1217, CPNE9, PCED1A, RFX2, IL36R, KRT15, SPRY1, ACHE, CDCA8, LIN9, ZNF449, ERI2, PDE7B, TRIM56, ZNF124, TLCD1, SHANK2, ICOSLG, FNDC4, LIMS1, PRCD, DNER, DIABLO, SECISBP2L, GIN1, CCNA1, TNFRSF9, SALL4, CNN2, XRCC2, NCCRP1, SERAC1, GPR161, S100A3, HS3ST1, SH2D2A, MTCL1, PIP4K2B, ENTPD5, FCER1G, DUOX2, PHLDB2, SPRED3, SMC2, UBE2C, BATF2, CD58, TRPT1, ARL14, PLXNB3, ARFGEF3, TMEM92, LARGE2, NEXN, B4GALT5, TNIP1, PAPPA, IRF6, WDR27, RALGAPA2, NIF3L1, MT1F, ELF3, PRSS53, SLC24A1, MMP12, CSF1, PMS1, P2RY11, TRIM68, C20orf204, ARHGAP27, PDCD2L, HCST, NFKB1, CD101, EGLN1, XRCC3, IL1R2, ARHGAP22, RBM12, HNRNPC, FHIP2A, TRPV3, SLC43A3, ATG9B, PRKCH, GPR37L1, GHR, MMP9, CHD2, TMEM154, FANCC, KIF20A, BDH1, SLC7A2, PAM16, IL1RN, KCNN1, RAD18, CSF2, DOLPP1, NKPD1, ZNF750, SLC46A1, NEK1, GAPDHS, DRC8, UBN2, ZHX2, USP54, XRCC4, NDUFAF7, GPR4, SLC9B2, LONP2, CLDN1, PNLDC1, B4GALT4, CEBPD, TRIM39, IFI44, BRD8, PSMG1, CISH, OASL, SPATA2, F2RL3, AGTR1, CHN1, MAPK8, DHRS11, TEDC2, GTPBP3, SMPDL3B, MAP3K13, SLC30A6, WDR91, POLI, DENND4A, ATF5, CGA, KIFC1, MCM3, MPP1, SLC2A10, GSTM3, ARRDC4, NR2C1, DMRT2, H2AX, RAB21, DIS3L2, FGFBP1, ZNF229, PATJ, HAND1, SEC16A, KATNIP, RNF216, CNOT10, NLRP1, UBR2, PPP3CC, POU5F1, SNX10, NAA25, RSPO3, CX3CL1, ICAM5, DOCK8, KANK1, CCDC125, TBCE, DSCC1, COX15, NOC3L, RNASET2, MON1B, CHGB, SEMA6C, DIXDC1, YEATS2, HIPK4, SENP7, TMEM140, JOSD1, ZNF532, GEMIN4, MGA, PLK1, CHSY1, BMPR1B, WDHD1, EML4, PLCE1, MPP3, RTL9, ZNF148, RBMS2, GPHN, ZNF280C, ERFE, TESMIN, NOL3, ZNF766, GRPEL1, FOXP1, DISC1, C9orf72, SLC9A7, STARD10, RNFT2, SLC12A7, PDE4A, ISOC1, DGKD, SIX4, CIAO3, MICU3, RUMY2, POU2F3, LIMD1, LIG3, GEMIN5, TMEM238, TRIM6, AOPEP, PLEKHG2, PPP1R9B, TBCEL, TNFAIP2, KRT80, TIGD5, PDLIM4, ZFR, CHRM2, IFT88, E2F2, PTX3, CDCA4, DHX35, TNIP2, LRRC45, TOPORS, NOXA1, C6orf132, EDNRB, C4orf33, TRAM2, TRIM16, MCM5, SLC2A6, TPPP3, STAG3, ADAT1, MAGEH1, NCAN, METTL14, SPAG4, KIAA1586, YBX3, FIP1L1, CHD7, LAMP3, RGMA, MAF, IL4I1, ZCCHC17, RAB3IP, S100A9, CATSPERG, PRPF39, GK, ARF6, GDF9, TMEM184C, TADA2A, C2orf68, ACTN2, RAP2C, ZBTB20, STIM2, SLPI, MSANTD3, SRFBP1, TDP1, TLNRD1, F2RL1, TMEM203, CHST8, ZNF141, CASD1, ARHGEF4, FZR1, RBM47, LYPD6B, CA2, NCAPH, ELMOD2, VPS33A, PKP1, MTHFD2L, CENPF, ELP4, ZFHX3, MCC, ZFP14, SLC2A11, TAF1C, ADSS1, ZNF222, OMA1, NDRG4, ZEB2, ANGEL1, LPCAT2, SHROOM3, WTAP, KIAA0513, PTPRN, SLC29A3, C1orf116, TRMT2A, ZMIZ1, LZTS2, OXLD1, ST3GAL4, RGS12, BMP8A, PAG1, WBP11, ITGB7, SFR1, ZNF462, SMPDL3A, CILP2, NNMT, HIPK2, ADAM19, FBXW8, IZUMO1, SH3BP4, PANK1, TONSL, SUV39H1, ID2, EHHADH, ANKMY2, HJURP, GPN1, ZNF367, TBC1D10A, RNF43, SH3BGRL2, PRIM1, PUS7L, SELENOK, ARHGAP23, AFF4, NAP1L5, ZXDC, ZNF135, KANSL1L, LETM2, ARFGAP1, GNL1, CNOT6, CARD6, CBR3, ANKRD33B, CAPS, LYSMD4, PPP1R2, KRT75, MATCAP1, EPB41L5, FNDC11, MED18, RMND5B, ERN1, ABHD15, TRAF1, LAX1, EIF4ENIF1, FGF19, MSANTD2, DPY19L4, DHX57, IFIT5, SH3BP5, ALOXE3, ZNF251, HCAR2, TAF1, ZNF772, TMEM63A, JPH2, MFNG, RUFY1, MAD2L1, RORB, ORC3, GALNT15, BMP8B, TRIM69, PIM1, PDGFRA, ZNF528, KYNU, LYVE1, PIBF1, MKS1, EGFLAM, FBXL8, MAP2K7, ELOVL7, EDA2R, RAI1, UBFD1, ERCC6L2, MRI1, GLB1L3, PALMD, PBX4, C2CD2, TNF, C1QTNF1, CYP2S1, CARMIL2, PPCDC, HDAC6, CXXC1, NOS1, EHD1, GLRX, CD164L2, LRRC20, CYLD, METAP1D, PHACTR3, MELK, SSX2IP, ZC3HC1, BEND3, MECOM, SPATA7, EYA4, ERCC6L, DNMT1, EFHD2, ABCC10, TACSTD2, PRMT9, PLAU, RNF213, CXCL6, CCDC78, LDHA, PIAS4, HELB, MAMSTR, ISG20L2, RIPK4, ABCA7, GLIS2, SH3PXD2B, ANO4, PTGES, EPN3, SPEN, UBE2D3, RPGRIP1L, PIM3, SLC52A3, SEC31B, ATP6V1E2, TBC1D12, NCOA6, BTN3A3, COXFA4L3, TBC1D2, EVA1A, GCNT1, RPS4Y1, SYNRG, TRAPPC6B, KRTCAP3, GAB3, CXCR5, MT1G, TRIM59, PRMT6, SLC1A3, EZH2, SIK2, RBBP8, NEK3, SNN, CDCA2, SACK1D, JUN, FGF7, SHROOM4, HPSE, RASSF9, ALDH1A3, C10orf88, NNT, CARMIL1, PRMT8, GGA3, CBX2, SYNGAP1, CDK18, FSTL3, ANGPT2, CDKN1A, KIF16B, DEF6, NTF3, CC2D1B, SRSF12, TRPM6, TASOR, NRP2, IFT140, OTULINL, FOSL2, IFT27, SPINT1, AQP3, VIRMA, SELE, HNMT, METRNL, ZNF614, ADAMTS1, SPRR2A, ZNF253, KLKB1, RO60, REPS2, ALDH6A1, ZSWIM3, IQSEC1, LONRF1, SLC2A1, EAF2, HEATR3, PPOX, THADA, LARP6, BACC1, EPHA1, TUBA4A, INTS8, EFNB1, PRR7, CASP10, SENP5, TIGD7, SPTBN2, CHST7, EPHA2, ITGB2, KIF2A, CCN1, EIF1, IL18R1, CFB, TIFA, WWC1, C15orf62, ZNF616, HMMR, NHSL2, DCAF15, IRX3, CAND2, CCK, DENND6A, PLPP7, BCAS2, DRC4, HKDC1, EXOC6, TMEM102, ABHD10, ATAD5, TMEM63C, AURKB, LRFN4, ACER2, GCH1, KIF23, ADAP1, KIF5A, FOXA1, SOX12, PDZD8, XYLB, GATM, ZDHHC18, HES4, FAM13C, NPAS2, SLC22A4, RCE1, EIF1B, ITPRIPL1, ZNG1B, KLK10, TMEM40, IL27RA, ANKRD36C, CYP26B1, LATS2, PLK5, MYO1G, ZFHX4, KIF2C, AMN, ERBB3, ANKMY1, ABCB6, GGT6, EHMT2, VPS36, ATF7IP, EPB41L4A, PTPN3, MTUS1, FCHO2, L3MBTL1, INPP5D, PASK, ARHGEF35, ZNF438, CXCL17, PBK, FXYD3, YEATS4, TXNDC9, HLA-DQB1, WIPF1, FAM169A, PCBD2, SCAF11, STK17B, GABPB2, CDC42EP3, BOLA1, SCYL3, TUBB2B, NAB1, CCDC8, NUP37, ZNF493, ZBTB38, RBL1, FAM168A, TWIST1, RHCG, UQCC6, IGIP, ZNF143, TATDN2, HOXA2, SERPINA3, ZDHHC9, CEP41, NFKB2, GPSM1, KREMEN2, ADA, PDE7A, ZNF184, NUF2, CLPX
Column: jciinsight-8-154719-s048.xlsx-DEG_Venn_CC_vs_Mono-1599_DEG_at_t_3h_in_NHLF_CC
Caption: Supplemental table 1

Genes (2377): C1QL1, SSH1, MYO5C, PDPN, PCSK6, ARL13B, USP9Y, TIFA, UBASH3B, PRADC1, UBQLN4, CDC42, S100P, SPON1, HFE, SNCB, HEXB, C1orf226, RGCC, C2CD5, MAPRE2, FANCA, PNRC1, GAB3, FAM227A, TRAF2, MRPL32, PACC1, USP2, AFAP1L2, ZBTB39, MMS19, ZSWIM5, CRYBG3, EAF1, EVPL, BAZ1A, ZSWIM3, PTAFR, NUP160, QDPR, C9orf72, PKP4, NRG2, FGF19, CDCA5, CTSC, DPP4, ASB5, PCDHGA7, NENF, MACROH2A2, KNSTRN, STK24, EFHD1, ADGRG6, FADS3, DIXDC1, NRCAM, RWDD2A, ZBED11, SLC15A4, SLC27A3, RWDD1, CCN3, ZNF558, CDS1, TOGARAM1, LNP1, ALDH3B2, TRPV3, GSTM5, EPS8L2, DERA, LRATD2, FOXC1, RPS6KL1, CDCA8, TLCD4, ZKSCAN2, SHC4, SH3BGRL3, C20orf204, APBA2, PIGW, PHLDB2, TBC1D23, ZNF761, SEMA5B, IL6R, PDLIM7, PXN, CREB3L1, CCDC177, EPDR1, IGFBP4, SGF29, APH1B, SLC2A12, LY6E, DNAJC1, OSBPL7, TMEM184C, SASH1, INTS2, RICTOR, FSCN1, CIDEA, ZNF726, WDR1, RNPEPL1, VNN1, GRB10, FAT2, CLP1, CSTF2, MXRA8, ZNF747, CDC6, POLR2A, CTDSPL, FLNA, MYO10, CENPU, SCN9A, PLEKHA5, MGLL, FES, CHD2, ZNF707, TNFSF12, TPRG1, F11R, CUEDC1, LCA5, MAN1A1, MCM5, ATP6V0E2, IGF1R, LMNB2, SLAMF9, NPIPB4, RAB3B, RHOC, CHCHD4, CUX2, NTNG1, RAD23B, PANX1, MMP24OS, CASP4, CHN1, SMAD7, ZNF814, TNFAIP8, CENPH, TRPV2, SPAG16, CACNA1H, POLQ, TRAPPC14, LIPA, GNAZ, PDE10A, MAOB, PKP1, TRIM13, CAPN1, DAGLA, ANAPC15, SLC2A6, P2RX4, IFI6, ZBTB1, TCEAL3, EMILIN2, SH3TC1, CDKN2A, GLIS3, ABCG1, COPE, AKT2, CYSTM1, IL1B, ADCK2, ETFDH, CCAR1, ZNF383, UBE2O, NR4A3, MCC, ZNF461, ATP2B4, DUT, FURIN, LAMB3, GNG4, KCNN1, PIEZO1, LRP4, HLA-F, HADHA, DLL1, CYP26B1, NDP, RFXAP, FPR1, SLC12A2, BID, GRIA3, CAVIN1, ZFP30, MSH2, SYBU, GNAI1, ZNF646, HARBI1, SEPTIN5, MCM2, NLRP10, PEA15, HPS1, KRT5, METTL25B, ZNF701, PLAGL1, PTPDC1, DTD1, MMP9, TMPRSS11D, GPSM2, GPRASP1, PCCB, NOD2, DMD, SMC4, CRAT, HELB, BBS12, POLG2, MAPKAPK3, CREB5, TMEM223, PTPRF, IQCC, SENP1, FBXL20, SHANK2, CCND2, DGKZ, CYP27C1, GMIP, SLC48A1, ANO10, SLC8B1, COPS6, ENC1, RNF2, PLAT, TP63, SEMA4F, ADAM9, FZD2, POLR3K, CDH3, PAG1, FGFBP1, MNS1, SLC66A3, SSTR2, SMAGP, RIN3, INF2, ZNF589, ZNF230, PRXL2C, ETNK2, EHD4, SKP2, ANKH, SH3D19, IL17RE, FCHSD1, VWA1, EEIG1, SULF2, SEZ6L2, MRPS24, ESRP2, GDPD5, LDOC1, WTIP, TESMIN, RUBCN, PLEKHA7, PDE3A, HPSE, TNS4, RALGAPA1, DSP, IL1R1, HECW2, PDLIM2, GPAA1, KIAA1755, ZNF124, PEAR1, AGPAT4, PPP1R7, SLC4A3, ATG9B, NEFL, SERINC4, BNC1, CHL1, ITGB2, RAB38, HDIP1, CGA, PRORP, GPAT2, PTCD1, NICOL1, SLC2A4, SLC38A6, LDLRAP1, ROS1, ATP1B3, OPTN, ETV3, POLR1H, HIF3A, TINCR, RADX, SRCAP, SAT1, RACK1, KIF16B, RTL3, ZHX2, ZNRF1, ARK2N, AIFM2, TOM1L2, AMMECR1L, PRKAA2, CD34, TRIM29, ZCCHC8, SH2B3, SELENOW, CASP10, MYO1C, SLC33A2, PSORS1C1, XAF1, EXD3, TUBA4A, C19orf33, P4HA1, PSG1, RPS6KA1, RNF13, ZNF697, SFXN3, RHOD, BLNK, SMARCD3, SPRY1, DTNB, LMO7, RPL22, RAC3, GIT2, EPB41L4A, ANXA4, ACAP3, MT1F, ADAMTS5, MICU1, PNPLA8, PRICKLE2, PUS7, ST3GAL4, MKNK2, NIPAL3, COQ4, PSPN, UBOX5, NFU1, ZNF385D, SGPP1, FBXO27, C7orf57, OGFOD3, EXOC6, AIG1, RAB6B, INAVA, CCN4, MYNN, PCBD1, WNT7A, TCF4, COL18A1, HHIPL1, SERPINA1, WNT9A, PIGX, SFT2D1, CNN3, UBALD1, IGF2BP3, SULT2B1, NFKBID, FAHD2B, CCM2, GSTK1, BNC2, TTLL7, NOTCH4, VCPKMT, SPATA2, MEF2A, FKBP3, ARRB1, ERGIC1, C2CD4A, UBAP1, GYS1, RARS2, PTK6, RIMS1, SACK1F, SPATA20, NUDT8, CDH2, GARRE1, WDR91, RAMP1, MET, ADRA2C, PFN2, HYCC2, EIF4G2, UHRF1, HNRNPA3, YWHAZ, RGS2, EEPD1, GPATCH2, BPHL, TNFAIP2, ZDHHC2, GDPGP1, GNAL, NBEAL2, GMEB1, TNK2, PLGRKT, GJC2, CDH26, MPZL2, SALL1, RNF112, KRT80, PRIM2, MEDAG, ZNF785, KDM2A, ASAH2B, COPZ2, PDE7B, ZNF217, RALGPS1, NME2, IGFBP6, CDH24, RGS20, MAP3K1, NDUFA3, LRRC1, RPL3, TRAPPC1, RASSF10, DLGAP1, ZBTB11, CREBL2, ZNF816, LIMS2, POLR3E, ARPIN, MYBL2, TCEAL8, MGMT, SLC22A23, IFI27, CAP2, TFAP4, ADRA2B, RMND5A, JMY, GPSM3, LAX1, CACTIN, PTPRH, RCC2, RRN3, ARSD, GORAB, HNRNPA1, CYP27B1, NFIL3, HAND1, EEF1A1, RUNX3, MKX, RPL22L1, MAP9, CCNE1, MIEF2, PRRG2, ZNF93, HK1, TMEM88, SAMD4A, APOE, RUFY3, TMEM35A, ZKSCAN4, MRTFA, SHPRH, GRIK5, CUX1, SACK1B, KDM2B, ZSWIM4, FIBIN, TRAK1, SYNC, TRAK2, RPL12, ATP6V1G1, MTCL1, UNC13D, DEPDC1B, S100A10, MR1, TMTC1, GPANK1, ALYREF, GINS2, PTPA, UTP23, S100A8, DCTN1, AOC3, POMK, DOCK2, LIPT2, SIX2, CD151, EVI2A, CRAMP1, SLC25A51, EPHA1, APCDD1L, CLDN4, USP25, SPDL1, PRRT3, ZFYVE26, NBEAL1, HPCAL1, TBL1X, EHD1, PITPNC1, MSC, LIMCH1, ABHD2, IFT57, NECTIN1, RNF43, TRIM59, PERP, CAPNS1, ACAN, HCFC1R1, TRPS1, DCAKD, INO80D, FOXP1, RAPGEF5, B9D1, TCFL5, LPAR2, CA9, NFIA, SESN2, TAP1, KITLG, NTN4, ITGA4, FMO4, PRSS8, MGST3, COLGALT2, UNKL, ISG20L2, CLDN11, MMP12, HIC1, GPR108, PRDM8, DUSP3, GPER1, DIPK1A, CCDC157, HYI, TDRP, CUL4B, CYP2S1, LRRCC1, LZTS2, DSC3, GALNT6, TAF3, ARL14, POGLUT1, COL5A2, ZNF512, ANKRD55, ERLIN2, SLC39A1, RSAD2, CDK15, ZC3H12A, IGHMBP2, ZNG1B, ATG2A, MTF1, TMEM44, HELQ, AMY2B, IL4R, MYCBP, APOBEC3C, ZBTB5, RARB, AP1S3, PHYHD1, NAMPT, POC1A, PTPRZ1, DTYMK, TSPAN15, SLC2A13, DES, CYP24A1, SETD9, ESRP1, IFT70A, NEIL3, WDR73, LDHD, DEMA1, CELF2, SESN1, SPX, ARHGAP42, PRDM15, CYTH3, TLE3, PPP1R10, IRF2BP2, SH2D6, ITPR3, INTS6L, NMI, NPR3, NPHS1, AMPH, LIPG, PRICKLE1, NCAN, GALNT3, DNALI1, ZNF585B, LAMC2, RAD54L, FIZ1, TRAF3IP3, LIPC, RBM3, CNTN3, B3GAT1, CFLAR, XIRP2, SHISA4, ZFP36L2, KIF21B, RECQL4, TMEM138, CMBL, AK4, ERCC6L, LYN, CBFA2T3, CAPN2, TPPP, TPD52L2, PRUNE2, KLHL11, GCKR, IQCN, RAD51AP1, PLEKHA4, RASSF2, CIMAP1B, LCE3D, SLC22A4, DMBT1, PKN1, CENPT, DUSP14, ADGRA3, MAFK, PDHB, NAA38, ABI2, FRMD6, EPPK1, RNF38, BMP8B, GINS3, FOXP2, HS3ST3A1, TREM2, RASD1, CCL4, RPL7A, GDPD1, KIAA1328, CRB2, CLIC6, MRGPRF, BCKDHB, EXD2, PPCDC, SUSD6, TOX, NUBPL, ACP2, KRTCAP3, DYNC2I2, PAFAH1B3, ST6GALNAC1, RGS11, IVL, HS6ST2, IRAK4, C9orf40, EFNA2, ST3GAL1, HSPB1, KSR1, MX1, AMOT, RTN4, AGPS, EFCAB12, ZNF575, ESYT1, TMEM60, HCAR1, OSCP1, WDR62, PMEPA1, RBKS, E2F8, SERPINB5, ADAMTSL3, FCGRT, GUCY1A1, IL12A, DTNA, TMBIM1, SPON2, ANKRD40, TMC8, IFITM3, CDHR1, TFCP2L1, TMT1B, NT5DC3, SLC26A6, NRGN, ZSCAN32, ZNF14, CYS1, MSX2, SPRR1A, CEP250, RNF125, GLA, ZNF770, TMC6, ERP29, WBP1L, ADAT2, SCEL, OSBPL9, CEP19, SYK, NDUFS4, SLC18B1, KIT, TCF19, NPNT, EFNB1, ZBTB34, OAS2, FAM149B1, LIG1, SIGLEC15, CREG2, GAP43, RMDN2, LCLAT1, B3GALNT2, MVP, KCNJ14, ZDHHC9, LCMT2, CBLB, HS3ST1, ITPR2, WNT1, RGMA, TSPAN17, TUBA1C, MND1, TFAP2C, ZC3H11D, MSX1, NCOR2, CELSR3, ARL5B, SIN3A, ATPAF2, CITED2, TMPRSS13, GPRC5A, CPQ, HCST, FRMD8, SAMHD1, NMRK1, ARL4C, ZNF185, MANEA, NDUFB7, CORO6, C1GALT1C1, CALML6, SHF, HILPDA, ALG3, CILP2, CAPS, ATAD2B, GALM, HLA-B, TCP11L2, DUOX1, RFC3, AKR1B1, PPM1H, ALG14, KAT2B, SINHCAF, CLIP4, SLC29A3, KCNMA1, ADD1, DHX36, TXNRD2, GSDMC, ID2, TRAM2, CDK5, CARD10, GSTM2, LGALS3, NARF, SPRR2E, CLYBL, GPR176, DNAL1, SIK3, FAM161A, CHLSN, NRM, STK17A, GPC2, ADGRG3, BEST1, GCNA, RBM43, THY1, PRSS23, GNG11, EIF1AY, ITGA1, ZNF331, KYNU, AHNAK, PLEKHA6, ABHD4, CTSL, MZF1, GPN3, P2RY11, ABHD12, GEM, DAPK1, NMT2, STX7, PNP, CARD11, NSUN3, EPHB6, ENGASE, MFAP5, TUBB4B, DENND2D, IAH1, TRAPPC2, HACD1, GPR4, FLNC, TLN2, TEX29, SSR3, CORIN, NOSTRIN, TGFB1I1, SAMD11, COMMD6, VSTM2L, ARL2BP, GABBR1, RAB42, MAML3, ARHGAP18, RPRD2, ITGB6, KRT81, PAK1, FLRT2, VEGFB, WDR27, LRRC4B, ARIH1, TRMT9B, SKA2, KIF12, PLEKHG6, BANP, CCDC93, SACK1A, SNAI1, SLC30A4, PTPRR, ADAMTS12, PIP4P2, CES4A, GLIS2, TMEM14B, DRC11, FLOT1, ARHGEF10L, VAMP5, AVPI1, ZFPM2, EDN1, HES2, TPGS2, MORC4, SORBS3, TMCO4, ZNF875, YY1AP1, ATG4D, SYNE3, FABP4, ELL2, MAT2A, CREG1, DCLK2, MEGF6, RHNO1, NTAN1, CXXC5, BIVM, SLC7A14, SLC25A38, IZUMO1, MAMSTR, VPS41, POU2F3, DDAH2, NFATC1, TSPAN2, DOP1B, ABHD17B, SNRPA, GYG1, DSE, ADAP2, CHDH, DNAH17, BOC, CBR4, NCAPH2, AZU1, PSD, CCDC69, CLN8, HYCC1, RGS7, TSPO, LAMA2, CRYBA2, MED18, FLVCR1, SVBP, MALL, TYRP1, ENPP2, PI15, TGFA, LPP, NPIPA1, BTBD3, BACC1, MELK, CBLC, PPFIA3, VSNL1, BLVRA, RNF113A, STAP2, STK38L, SCN1B, OSBP2, IL23A, FKBP8, GPAT3, CCDC59, LMLN, TMTC3, LYVE1, CNN2, PPIP5K1, DSG3, S100A16, FAM111B, CAMSAP2, RO60, ZNF81, AK5, SLC16A3, AGBL5, KIF18A, SECTM1, LIMD2, DENND4A, KCNJ15, SEPTIN11, TSHZ2, ATP13A2, SMYD3, BMPR1B, ZNF587, RGS16, NETO2, CHD1, ARMCX4, IFITM2, COMMD1, DSG2, GATD1, ZBTB33, USP32, SH3RF3, BLVRB, PMVK, ADGRF4, POPDC3, COQ8A, SLC29A1, NUMBL, CDC14B, CASP9, RUNX1T1, KDM5C, SDR16C5, NDST1, SPTBN4, ZFY, CILK1, NNMT, IFNLR1, ENTPD1, PRELID3A, DDAH1, SPRR2D, EHD2, ZBED2, SLC9A8, FAS, KHDRBS3, IL12RB2, SEMA7A, IQSEC1, HMGN2, ZNF276, TBX5, PRMT8, GPR87, MBOAT2, MORN2, ST8SIA2, TIRAP, CLK4, FOXD1, CSTB, RRAD, B3GALT2, SH3BP5, PDE1A, SAXO5, ATXN10, HIC2, PARP3, ABCC9, ANXA8, NINJ1, CTNNB1, SCARF2, UNC13A, MACROD2, IFT52, IL11, MINDY2, ACBD7, KLK10, C17orf113, CTSA, POLR2L, THAP3, PRR5L, ERBB2, ZDHHC7, COMMD7, MACC1, HERC5, SIK2, SLC44A2, TMEM106A, ANOS1, RBM19, SHCBP1, COMMD3, KIF1C, CCL2, RPS4Y1, HABP4, HOXA2, GK, NBN, ELF3, PGBD5, PPP1R9A, LGALS7, TMPRSS11E, PLEKHF1, CADM4, EPHA2, NUDT14, PLEC, PYGL, DEK, EPN3, SLC16A7, ZNF184, LGMN, ZNF467, EMP1, NTF4, ADAMTS7, ANO4, VEZT, TMEM253, CRTC2, ANKZF1, CIPC, TNFRSF21, PGAP3, SKA3, FAM228B, VMA12, SEC23B, S100A14, KRT15, LDHA, ARSG, MCPH1, MAL2, ROBO1, GABPB1, ESD, ALDH4A1, TRIM58, C5AR1, CTBS, B3GALNT1, SLC46A1, ENAH, CLIC1, BAG2, ETV5, HMGA1, PLCD4, ISCA1, PKD1L2, PILRA, POLE4, CBX6, CAST, VSIR, IPMK, PPA1, TARS1, PSTPIP2, MPP7, SVIP, MRPS14, RPS3, SERPINB8, KRT6A, RAB3IL1, YWHAH, LYRM9, KRT18, SH3RF2, TRPA1, RAI2, NR3C1, CEBPD, GSTA4, TGIF1, PARVA, ELOVL2, RAD18, PPP2R3A, CD101, VPS16, KANSL3, DTX2, YAF2, ZNF841, FTL, PXMP4, CREM, NEXN, TNK1, PCDHAC1, TMEM198, KIAA0513, LRRN4, FOXE1, CRB3, SLC1A3, MSRA, EIF2AK4, MCAM, SEPTIN8, PTPRQ, VAT1, TRMT2B, PCDH12, OR2A7, AQP1, GCNT2, KDM3A, DLGAP4, TMEM229B, TNIP1, TMEM47, ICAM4, ASL, PTTG1IP, DZANK1, PLEKHJ1, ARHGAP21, PREPL, SLC25A1, FBXO44, IFFO1, TM6SF1, SLC25A3, C10orf95, ADAP1, CEP76, ELN, PPP2R1A, SLC13A5, CRADD, ZBTB21, ABTB3, B4GALNT1, TCAIM, STX1A, NSD1, KLHL41, CLIC4, ZNF703, QTRT2, ABHD3, STK39, CHCHD6, KRT6C, ASPA, PAIP2B, CHI3L2, POPDC1, MPP4, NTN1, SLC25A16, SLC31A2, TWIST2, CREB3L2, TRABD2B, EFR3A, CAPRIN2, TNFAIP6, NRXN2, FYN, CENPK, LRP12, KCNQ5, ACTG1, ATP1A2, IFFO2, SLC35F5, CRYL1, LAD1, NDUFS6, PPM1M, ZNF503, MFNG, PABPC1, PPP2R1B, SULT1B1, ROR1, ACVRL1, PSEN2, PDGFB, HELZ2, TMEM238, IL4I1, NCKIPSD, LHX5, MBD4, CCDC167, ADTRP, RILPL2, BCAT2, ATPAF1, TGFB1, CARM1, PRR16, MEIS2, TMEM14A, DHFR, ACTN4, HEPHL1, CD72, FHL2, CBLL1, RHBDL1, NRARP, MAN2A2, BLCAP, C1QTNF1, LGR4, SRSF12, NUCB1, KCNE4, NFKB1, PPDPF, TOPORS, SLCO2A1, IFIH1, SMPDL3B, DNAJB1, MYOF, PHTF2, KRT13, ZSCAN20, EPN1, CDYL, ARHGAP29, ZNF92, SAMD15, ENOSF1, ALDOC, CCDC50, MDK, GPR84, OIP5, PPP1R15B, TEAD3, SLC12A8, SLC43A3, AGTR1, RAVER2, VEGFA, LASP1, HSD17B12, CENPL, SMYD2, URI1, KRT17, ZFP42, ALDH8A1, CFAP46, NOX4, SORBS2, SLC25A15, ANXA1, TMEM139, GAMT, NME4, TANK, PDGFA, KRT6B, CPA6, NDNF, CRIP2, SEPTIN9, ATL1, RASSF7, PACS2, TCIM, SELE, APBA1, UPRT, PARP9, IDNK, ZNF292, ATXN2, FAM149A, EFNA5, ZMAT3, NEK6, PLAGL2, GPR146, HADH, PLEKHG3, IFI27L2, SEMA6C, CENPM, SHOX2, RAB7B, TENT5C, SERAC1, RGS1, CEP57L1, BEX2, RAB32, MAGT1, EVC, CD24, NEBL, GDF7, GNA15, RPA3, PPAN, ARSI, STAR, ZNF234, ANKMY2, IGDCC4, UBE2T, CFAP299, BTN2A2, GPBP1, FSBP, HOXB8, DDI2, CABLES1, B3GALT1, CALCOCO2, MAML2, RASSF4, SRPRB, SMAD1, ZNF182, CNN1, CEP70, QRICH2, BEND6, NEIL1, EVA1A, SAE1, KLHL22, S100A9, EPG5, KIF13A, ISL1, MXRA7, GBP5, TAP2, CLDN15, ZBTB10, SYDE2, BCLAF3, HIP1, ASB6, CTSS, LRRC61, AXL, GDF15, KDM5D, PPP3CC, GCA, TMEM217, SFN, ADA, OCIAD2, FANCI, SPRR1B, NXT2, CTNNAL1, NAP1L4, ANXA11, SLC22A15, GTF3C4, ARVCF, IRGQ, SDCCAG8, NECTIN3, MYPOP, GLIPR1, IRX3, TSGA10, PLP2, HYAL3, FGFR2, GLRB, DSC2, RPS6KA4, PCDHGB6, IFNGR1, EFNA3, SPAG4, JCHAIN, PCBP4, MGAM, BICC1, TPD52L1, SIPA1L1, MTHFR, MMP25, RBM47, TAOK3, MAP7D3, BBX, SDE2, DBI, TBCD, FANCD2, ITGB3, SALL3, PPP1R14C, PLXNB3, RAPH1, PIP5KL1, MGAT2, ELFN2, CCDC80, MYOM2, HEBP1, TBC1D22B, WTAP, MAB21L1, ITGAV, LMNA, PTPRJ, EGFL7, PLA2G5, PRG4, HSBP1L1, GINS4, KDM7A, CYFIP1, SHLD1, STRA6, ADAMTSL5, TMED8, HOMEZ, SAMD5, S1PR3, BOK, FZD10, TGM1, ERCC2, ZSCAN31, TRIP13, HAUS5, IL1R2, INPP1, ARHGAP24, MTRR, COL17A1, CD55, PEBP1, BIRC2, HAPLN3, MVB12B, ZIK1, SERPINB7, SRGN, TMEM26, PRKCZ, OTOF, TDO2, IRF5, ACTMAP, OTUD7B, POMGNT2, CEP128, EZR, KLK6, MYL6, BCL11A, DPYD, CDCA7L, DTNBP1, BMP1, FOXA1, HSH2D, ZDHHC23, GPX2, NCAPG, FBXL2, ETV6, PTPRN, PLEKHG1, TYW5, CDIN1, ACOT11, GAS1, FAM107B, ENKD1, PKMYT1, AKAP12, BST1, MIF4GD, MFSD6, USP48, TM4SF1, TRABD2A, NRSN2, DDX3Y, KANSL1L, CRIM1, PDE1C, SYNGAP1, FSAF1, RIPK4, RIPK2, DOK5, LTB4R, SLC1A7, MYO7A, FRZB, RAP1GDS1, ACVR2A, OSBPL1A, ERI1, RNFT1, EDNRB, TPM2, PI4KA, ALDH16A1, IMMP2L, DNASE1, GAS2L3, SHANK1, PRELID2, ME3, GAL3ST4, METTL4, ZC3H10, OCEL1, CDCA2, DACT1, OVGP1, ZNF484, ACAP1, HERC6, S100A3, EGLN1, DUOX2, RCAN3, SAMD12, IQGAP1, PPP2R3B, RAD51, GON7, PLA2G6, SNX6, ZNF780B, RGS10, BCL7C, NALF2, AP2B1, TGFBR3, ALDH1A3, HMCN1, SMURF1, TMEM205, KIF15, SPINK5, CH25H, TBC1D10A, PLD1, TET2, TFRC, MXD1, TG, DMTN, PDE4B, MAP3K6, PCOLCE2, ZNF654, BMP8A, SPINT1, STAC, DHX58, CFAP298, CRYZ, EVI5L, DAPP1, SIAH1, COL16A1, SLC8A1, ANKRD24, CNNM2, SLC2A4RG, ZBTB40, ADGRD1, POMT2, ASPN, RNF215, UBE2D4, ASB8, RORB, SPC25, PLOD2, NEDD9, SGSH, HK2, CD9, ASNS, RERG, PSMB9, RIGI, NOXA1, FMN1, GRB14, NOS1, ARHGAP31, C8orf58, VAV1, PKP2, PDE4A, MIPOL1, ABLIM1, PFKFB4, ZYX, KRT14, RBM15, GRAMD2A, MTHFD2L, HOXA5, ST6GALNAC3, ADAMTS4, TMC4, MRPL2, BTG1, PTPRD, MYZAP, ITGB4, SCRN1, PAN2, ADAM28, USP44, RASD2, RASGRP2, LHFPL2, MOCOS, PRKG2, AGTRAP, ZNF614, OSBPL5, STAT4, IGF2BP2, ZBTB38, PARP1, DPH6, GFUS, CARD16, CPA4, GCC1, AHCTF1, RNH1, HAUS4, SLC9A5, DLC1, BRWD3, FBXO32, MFAP3, HS1BP3, PRKCH, LIMS1, P2RY2, MIA2, PKIA, FAM13C, GRIN2A, PLEKHB1, HLA-DQB1, RAB25, CDHR3, SCO2, TSPAN5, TXNRD1, ISOC1, SLC22A3, TRAM1, TRMT44, CKS2, UCHL1, FAF1, DEXI, FUCA2, ACTB, CMTM3, NIPA1, CEP95, PPIL6, TREM1, ZSWIM1, GNAT1, E2F7, SEMA3E, GPC1, CTSH, PCNX1, CRISPLD1, NR1D2, EIF3L, LRP10, MTMR1, PPME1, TLR3, LSR, GPCPD1, PLEK2, ARHGDIB, JAK2, FAM110B, KLF8, PKP3, TMEM131L, STAT5A, CCDC18, PDE8A, TTF2, MST1, FAM117B, PODXL, TYW2, DYNLT1, NEK3, NRP2, TXNRD3, DMKN, CAMK1, DISC1, SLC38A4, NID1, EEF2, CCK, EPB41L4B, PIGA, MIER3, LY96, FUT2, MATN3, CDK6, LIN37, SLC25A4, C1orf116, SLC6A14, ACAT1, PHLDB1, CAPG, ZKSCAN5, KLF6, SPOCK1, WWC1, CCDC57, PLEKHG4, NYAP1, IRX1, ZNF202, SLC45A3, BTN2A1, TMEM171, ARL2, RSBN1, SLC39A14, BMP6, PISD, CCBE1, SLC4A8, DMAC2L, TRIM39, CDYL2, GOLGA8A, GBP6, ZNF669, CORO1C, CD4, NHS, S100A2, ESCO2, SOCS4, POU2AF3, MAPK3, NCAPH, LRRC20, SHB, IL18R1, ATP7B, MTMR3, CLEC2D, RNF122, PSG4, PNMA2, BCORL1, SLC25A37, LCN2, MEIS1, CASP1, ARHGEF40, KLKB1, TLE5, RAI14, IGFBP2, IFNAR2, CARD6, TSKU, PXDN, FASTKD1, ASF1B, ARHGAP32, PLAAT3, GPSM1, TFPI, SH2D3A, EVA1B, PLPPR3, GJA3, SCFD2, CIB2, H2BC26, ZNF830, IL33, G6PD, NIBAN2, TNFRSF25, STARD8, ARHGAP22, BEND3, ANKRD42, FH, SPEN, LLGL2, ADGRL2, ZNF3, TMEM160, C12orf75, ZNF367, TMEM132A, PRSS12, PLXNA1, PRKAB2, ARHGAP23, FAM131C, DENND1B, IGF2BP1, ZWINT, OST4, CIP2A, ULK2, DGCR6L, KIF24, MRPL46, SLC6A13, PM20D2, JMJD6, MCM6, ZNF706, GJB5, EHF, BCL9L, EMSY, GRPEL1, ZCCHC10, SGMS2, SPMIP4, ANKLE1, CDC42EP5, PRTFDC1, TNFRSF18, ZC3H12C, TNRC6B, EEF1AKMT4, ZUP1, GLMP, ADORA2B, TIMP1, SRPX2, N4BP2L1, TTC28, AJUBA, GJB3, HMGXB3, SS18L1, MRGPRX3, RIPOR3, SMCO4, RBAK, MYL12B, SLC68A1, ALDH2, ZNF462, FAAH, LMOD3, GABRB1, SMG7, SARS2, SACK1H, MCOLN3, PLIN3, PGLS, CAMK2D, CDC37L1, SPATS2L, WNT5A, B4GALT4, PTPN21, HMMR, CFAP69, ZBTB6, MLLT11, POPDC2, TRIP10, ADGRE2, DRD1, PCMT1, AP1M2, KIF13B, ZNF195, TMEM268, MTMR9, ACSS1, CEP97, VWA7, PRKCA, IER5, CXCR5, CD40, PLS3, NSF, CFAP418, GOPC, TEX9, PILRB, CAMSAP3, SHC3, DCBLD1, SGPP2, NECTIN4, HCAR2, TBX1, TRIM35, TAB2, RMI2, FHDC1, MYOCD, SLC16A1, HSD3B7, DAAM2, RAB3D, JAK1, KCNJ5, CDCA7, STX1B, SERINC2, CNIH2, BRAF, BNIP3, GUK1, SLC44A1, MOCS3, SOX7, APBA3, PITPNM2, DCTN3, ENTPD3, VPS29, TIGAR, MED13, ARHGAP20, PC, TNS1, HDAC4, KMT2A, RNASET2, PTPN1, TACSTD2, ADCY9, CERCAM, PRKD1, AP3S1, GMFB, JAZF1, GULP1, ZNF778, PHC2, IRF9, IGSF3, NQO1, FHL3, CDH13, SELENOH, CACFD1, RBL1, PXYLP1, PLCD1, VWDE, NOG, NUFIP2, TSC22D2, TMEM92, RAB15, RPL39L, SIL1, RBBP8NL, PSMG4, ASB7, DGKD, ATP2B1, CYB5R2, PIN1, SDF2L1, RRAS2, GLTP, ARID3A, ZNF577, SRP9, SHC2, MOCS1, ZNF335, BAG1, RB1CC1, ARPC1A, TMPO, PECR, IL36G, REXO5, FAM180A, GABPB2, NAGA, TMEM140, SKA1, BAZ2B, SRCIN1, LYPD6, ISM1, TRAF3, ZNF566, TSEN15, MAP3K4, CLEC11A, COG5, NBPF3, PABPC3, TRIM14, HLCS, LRRC2, TMEM40, ABCA13, MISP, SSH3, HDAC8, SUV39H1, SPTSSA, TNFRSF10B, SPOCD1, PRKCQ, ZFYVE21, TPD52, TOX2, TNFRSF10D, RTN3, FOCAD, WNT10B, CSTA, DPF3, RALY, KDM5B, GPR39, TMEM45A, CYP4V2, ATP2A3, STXBP2, GIPC1, TRIM6, CSPG4, ZNF845, TPCN1, ZNRF3, EML6, FANCC, MXI1, PLA2G15, LIF, SERPINB3, SYNE2, SSBP4, PPM1L, TGFBI, NXN, SLC20A1, ALAS1, MAPK11, ITPRIPL1, EYA4, TRIM52, SLC9A7, PHF19, CDT1, NIPAL1, VOPP1, H2AZ1, A2ML1, RNF223, FBRS, KMT5A, BBS9, PMS2, ZC3H6, LST1, MAST2, NFIX, C18orf54, CSGALNACT1, CCDC112, YWHAQ, CA12, STMN4, ZNF490, LRG1, ZNF546, CHST7, LRMDA, MDFI, NMB, C1orf115, SPRR2A, CAMK2N1, ELMO3, OSBPL3, CHMP3, CCKAR, ARSJ, NCALD, HCK, TRIP6, MCUB, AXIN2, SYNJ1, ZNF260, PRRX2, SLAMF7, CPLANE2, TMEM178B, ASAP3, CXCL10, GJB2, CCDC85B, KLHL24, PRKAR1B, CDK5R1, F2RL2, N4BP3, MYOZ2, CUTA, UBR7, VCAN, GJB6, ALKBH1, FAM110C, CDADC1, FOXO3, PLK2, UFSP1, DPY19L4, RNLS, LRCH2, PTGES, ZNF304, CCNJ, CACHD1, ZNF585A, MYO3B, PHF10, STXBP6, PCLAF, WNT5B, TAF8, CCDC3, HSPB6, DUSP4, ACE, FZD5, PTGFRN, KATNBL1, TOP6BL, CFL1, TUBB6, PMF1, PCBD2, S100A6, FCER1G, HIVEP2, HNRNPDL, MNMIP1, IL27RA, GMPR, DTX4, THBS3, PREP, FAM53C, IL1RN, AHNAK2, FGF5, MOB3B
Column: jciinsight-8-154719-s048.xlsx-DEG_Venn_CC_vs_Mono-2730_DEG_at_t_18h_in_NHLF_CC
Caption: Supplemental table 1

Paper: PMC9977429 (part 1 of 6)
